Source: Rummagene, which extracts columns of genes from supplementary tables. Genes are given as human symbols even where the study used another organism, and not in the table's order.

Genes (14): NT5C1B, CDH5, PABPC1, FOXS1, LRP5, BCL7C, KIRREL3, MEST, NTM, ARHGEF7, JAKMIP1, GPR39, ANKRD2, NBEA
Column: tp2016266a.nxml--Genes_within_50_kb

Genes (8): GPR39, NBEA, NTM, CDH5, KIRREL3, LRP5, ARHGEF7, JAKMIP1
Column: tp2016266x4.docx-0-DMR-gene
Caption: Click here for additional data file

Paper: PMC5545731
